Paper: PMC4248402
Gene lists read by software from the paper's tables and supplementary files (Rummagene). Names were converted to human gene symbols, whatever the organism studied; row order is not kept.

Column: 574659.f1.xlsx-Sheet0-Symbol
Caption: “Table 1 of the Supplemental Material lists the 430 genes for which the level of expression between SiHa and CaSki cells differed by more than 1.5 fold.” Also, we included a description of this data underneath the heading “Supplementary Material” in the text
Genes (423): AARS1 ABCB4 ABCB7 ACAD9 ACADVL ACTN1 ACTN4 ADA ADAMTSL3 ADH4 ADK AGAP2 AHNAK2 AK1 AKAP12 AKT1 ALB ALDH1B1 ALDH2 ALDOA AMOT ANAPC2 ANKRD11 ANKRD17 ANXA2 ANXA3 API5 ARHGAP21 ARHGEF17 ARID1B ASPM ASS1 ATP8B3 BANF1 BASP1 BCAP31 BIN1 BLM BLTP2 BRCA2 BRD4 BZW2 C19orf33 C1QTNF5 CACNA2D4 CALD1 CAMK2B CAND2 CAP2 CAPN1 CAPN2 CARD10 CASP6 CATSPER2 CAVIN1 CBFB CBS CBX1 CBX3 CCDC180 CCDC34 CCDC50 CCDC60 CCNI CCT3 CD55 CDC5L CDH23 CDK18 CDK5 CDV3 CEBPA CFAP43 CFAP57 CFL1 CFTR CHAMP1 CHAT CHCHD2 CHORDC1 CLGN CLIC1 CLIP1 CLIP2 CNDP2 CNGA2 CNN3 CNTN3 COG6 COL9A3 COPG1 CORO1C CPNE4 CPS1 CPSF4 CPSF7 CSTF2T CTNNA1 CTNNB1 CUL3 CWC15 CWF19L2 CYP27A1 CYP3A5 DCAF13 DCTPP1 DCUN1D5 DDHD1 DDX60L DEK DHX57 DIAPH2 DIPK1C DIS3 DNAH12 DNAJC9 DPYD DPYSL2 DSE DYNC1I1 EEF1G EFR3B EHMT2 EIF2AK4 EIF4G1 EIF4G2 EIF4H EIF5A ELL2 ENSA EPO ESYT2 ETFB ETHE1 EXOC1 F11R FAN1 FDPS FEN1 FGD1 FLNA FMNL2 FSCN1 FSTL1 G2E3 G6PD GALNS GANAB GAREM1 GDI1 GIMAP5 GINM1 GIPC1 GLO1 GLUD2 GNB2 GOLIM4 GPS1 GRXCR2 GSAP H1-2 H1-4 H1-5 H2AJ HACL2 HEBP2 HIBADH HKDC1 HMGA1 HNRNPR HNRNPU HPRT1 HSP90AB1 HSPA2 HSPA4L HSPA8 HSPB1 HTR6 IGF2BP2 IGF2BP3 INCENP JUP KAT7 KATNIP KBTBD3 KDM2A KHDRBS2 KIAA1328 KIF20A KIF3B KIT KMT5A KPNA2 KRI1 KRT1 KRT13 KRT19 KRT20 KRT35 KRT4 KRT5 KRT6A KRT72 KRT76 KRT77 KRT81 KRT85 L1CAM LAD1 LAGE3 LAMB1 LAMB2 LASP1 LBX2 LCA5L LCP1 LDHA LEMD2 LENG1 LGALS3 LGMN LMNB1 LPCAT1 LRBA LRRC36 LRRC59 LRRC8C LUZP2 LZTR1 MARCKS MARF1 MCF2L MCM4 MCUR1 MDH1B MIEF2 MIF MIS18BP1 MMRN1 MRE11 MTA3 MTAP MYH11 MYH7 MYO18A MYO7B MYSM1 NAMPT NANP NDRG1 NDRG3 NDST1 NECAP2 NEK5 NF1 NFIC NHP2 NIBAN2 NLRP8 NNMT NOLC1 NOS2 NQO1 NSD3 NT5DC1 NTPCR NUCKS1 NUP107 OR2AG1 OTOF OTULIN OXCT1 P4HB PAFAH1B2 PAK4 PARP1 PBDC1 PCBD2 PCDHGA6 PCK2 PDCD11 PDIA3 PDLIM1 PDLIM7 PEBP1 PEPD PEX5L PFN3 PGAM2 PGK1 PGK2 PHLPP1 PIP5K1B PKP3 PLCH1 PLD1 PLEKHH1 PLS3 PMS1 PNPLA7 POLN POSTN PPP1R21 PPP2R5C PRDX2 PRKCH PRPS1 PRPS2 PSMC6 PTGES PTMS PTPN23 PUM1 PYCR1 PYGL RAB12 RAB32 RAB41 RABEP1 RABL3 RAD51B RANBP1 RANBP3 RASA3 RASSF7 RCC1 RCN2 RELA RFC5 RINL RMDN3 RPL37 RPS4Y2 RRBP1 RSPH4A RTTN S100A10 S100A11 S100A13 S100A2 S100A6 S100P SERPINE1 SFN SIL1 SLC25A1 SLC3A2 SLC7A5 SMAD3 SMS SMYD3 SNPH SNX9 SOD1 SON SORD SP8 SPECC1L SPINT2 SREK1IP1 SRGAP3 SRPK1 STK10 STMN1 STOML2 STON1-GTF2A1L SUMO4 SYNE2 SYTL4 SZRD1 TAB2 TAF1B TAGLN2 TAOK2 TARDBP TAX1BP1 TBCB TES TFRC TGM2 TJP1 TKTL2 TLR5 TMEM109 TMEM181 TOR1AIP2 TP53 TPD52 TPM1 TRDMT1 TRIM29 TRIM40 TRIO TTC22 TTK TTLL13 TTLL2 TUBA4A TUBB2A TUBB4A TUBB6 TUFT1 TXLNB UBA1 UBE2C UCHL1 USP25 UTP14A UTP25 UVRAG VAT1 VIM WRNIP1 XRCC6 YAP1 YEATS2 YWHAZ ZFYVE16 ZGRF1 ZNF518B ZNF605 ZNF638 ZNF646

Column: BMRI2014-574659.nxml--Unnamed_0
Caption: upregulated in SiHa (as compared to CaSki) cells and that a few were downregulated (**Table 1**)  Relative expression (SiHa versus CaSki) of genes involved in oxidative stress and antioxidant defenseDownregulated genesNCF2OXR1Upregulated genesDUSP1GPX1GPX5GPX6GSSPRDX1PRDX2SELSSOD1SOD2SOD3
Genes (13): DUSP1 GPX1 GPX5 GPX6 GSS NCF2 OXR1 PRDX1 PRDX2 SELENOS SOD1 SOD2 SOD3
